Paper: PMC2957146
Gene lists read by software from the paper's tables and supplementary files (Rummagene). Names were converted to human gene symbols, whatever the organism studied; row order is not kept.

Column: JBB2011-560124.nxml--Gene
Caption: by PCR analysis of various titers of amplified and nonamplified library for 10 probes. **Table 2**  PCR analysis of nonarrayed library amplificationBefore amplificationNo. of cells per PCR2 × 103EMS1MGC13034SKB1GMPPAFLJ20539NFAT5GRIA3DKFZP564D166IDAXHBB
Genes (7): CTTN CXXC4 GMPPA GRIA3 HBB NFAT5 PRMT5
